Source: Rummagene, which extracts columns of genes from supplementary tables. Genes are given as human symbols even where the study used another organism, and not in the table's order.

Genes (9): ALPL APOC1 CD44 GPLD1 GPT GULP1 HBB R3HDM1 TIMD4
Column: v1.xml-Table_1-Gene

Paper: PMC7202134
